Source: Rummagene, which extracts columns of genes from supplementary tables. Genes are given as human symbols even where the study used another organism, and not in the table's order.

Genes (18): XRCC5, WDR1, TAGLN2, SERPINH1, EEF2, PKM, PSAT1, LMNA, G6PD, P4HB, MSN, TAGLN, PDCD6IP, PDIA5, PLOD1, XRCC6, CCT5, HSPA1A
Column: cells-12-02852.nxml--Gene_Name
Caption: fingerprinting (PMF) with matrix-assisted laser desorption/ionization (MALDI) time-of-flight (TOF) mass spectrometry (MS) (Figure 1A, **Table 2**)  List of identified proteins showing differential expression in ASCs according to the exposure time of the hypoxic environmentHPX12/NMXPDCD6IPEEF2XRCC5XRCC6PLOD1LMNAMSNHSPA1AWDR1PKM2213CCT5G6PD7478PDIA5SERPINH1111112PSAT1GAPDH/G3PTAGLNTAGLN2P4HB

Paper: PMC10742070
